Paper: PMC9600116
Source: Rummagene, which extracts columns of genes from supplementary tables. Genes are given as human symbols even where the study used another organism, and not in the table's order.

Column: cancers-14-05031.nxml--BJAB
Caption: targets and those established in the present analysis, are highlighted in yellow (column A). **Table 1**  The 20 most up- (dark grey) and down-regulated (light grey) genes in miR-142 knockout BJAB and SUDHL4 cell lines as well as the 20 most differentially expressed genes in the comparison of miR-142 knockout SUDHL4 vs. BJAB cellsGene SymbolCAMK2N2APCDD1DAB2IPMAP3K6BCL2L15FBXL7ART5GPR171H6PDCD3GMORN4CELSR1GPRASP2C12orf40FOSTGM7AS3MTPYGLGUCA1AC16orf62BDNFTMPRSS15WISP1SEMA5AGJB1PLAUSULF2CNPY1RSG1IFI44LAKAP14CLIP4MAGEB16FOXC2OR2H1NT5EOR51S1XAF1CACNA1BSLC38A4
Genes (38): CHRD, CBS, HEBP2, TCEAL8, THEMIS, PSG5, PLEKHH2, FOXL1, ADCYAP1, FBXL7, CFAP144, SMOC2, COL4A4, RIMKLA, PDCD1LG2, CARD16, OPLAH, AIM2, CD274, IRS1, DCN, NPHP1, DHRS9, CLIP4, CASP1, ARMCX5, TRAPPC3L, SLC38A4, HOXB6, CAMK2N2, RIC3, PPP4R4, OR51S1, XAF1, NT5E, ACAP2, LRFN3, IGF2BP2

Column: cancers-14-05031.nxml--SUDHL4_vs_BJAB
Genes (39): SDC4, PAGE4, FBXW2, TTN, RXFP1, FOXR1, PCDH15, KIF5A, CCDC120, GPR85, FOXC2, KCNC2, GPATCH1, DNASE2B, ENTPD8, KITLG, NAV2, FOXL1, OR2H1, MAGEB16, NRIP1, LRRC1, ZNF521, SKI, CCDC144A, CACNA1B, OIT3, ZNF680, VAMP3, TUBB8, PLXNB3, SLC6A2, PSCA, TDRD6, GAL3ST2, CD200R1, SMPDL3A, ST8SIA1, LMX1B

Column: cancers-14-05031.nxml--Unnamed_4
Genes (40): GJB1, VPS35L, GPRASP2, GUCA1A, TGM7, CD3G, BCL2L15, SULF2, XAF1, TMPRSS15, CCN4, MAGEB16, OR2H1, AS3MT, PYGL, IFI44L, APCDD1, REDIC1, FBXL7, OR51S1, FOS, FOXC2, CELSR1, BDNF, PLAU, DAB2IP, CAMK2N2, ART5, SLC38A4, NT5E, CNPY1, CACNA1B, GPR171, CPLANE2, AKAP14, MORN4, H6PD, MAP3K6, SEMA5A, CLIP4
